Paper: PMC9596677
Gene lists read by software from the paper's tables and supplementary files (Rummagene). Names were converted to human gene symbols, whatever the organism studied; row order is not kept.

Column: 10815_2022_2594_MOESM1_ESM.docx-1-Gene_Name
Caption: at room temperature. The vendor and dilution information can be found in Supplementary Table **3**  (DOCX 66 kb)
Genes (25): DDX4, ZBTB16, XRCC1, HTT, ATM, GFRA1, GAPDH, DDB2, RAD51, ERCC5, ACR, APEX1, FEN1, LIG1, FAN1, ATR, OGG1, TNP1, NANOG, POU5F1, BRCA1, NEIL1, MSH3, PCNA, DAZL

Column: 10815_2022_2594_MOESM1_ESM.docx-2-Antibody
Caption: at room temperature. The vendor and dilution information can be found in Supplementary Table **3**  (DOCX 66 kb)
Genes (6): DDX4, PIWIL2, DAZL, ZBTB16, POU5F1, ACR
